Paper: PMC11047378
Source: Rummagene, which extracts columns of genes from supplementary tables. Genes are given as human symbols even where the study used another organism, and not in the table's order.

Column: antioxidants-13-00407.nxml-Table_A3-Gene
Genes (16): MFN1 GPX4 NDUFS2 SDHA UQCRB FIS1 SOD1 NDUFV2 GAPDH GCLM GCLC ATP5PD OPA1 MFN2 GPX2 CAT
